Paper: PMC3759241
Source: Rummagene, which extracts columns of genes from supplementary tables. Genes are given as human symbols even where the study used another organism, and not in the table's order.

Column: v1.xml-Table_1-Human_gene
Genes (30): KCNC2, KCNH5, KCNQ5, KCNQ3, KCNH4, KCNQ4, KCNH3, KCNC4, KCNH6, KCNA5, KCNA6, KCNQ1, KCNH1, KCNA3, KCND3, KCNC3, KCND1, KCNH8, KCNA2, KCNA4, KCNH2, KCNA7, KCNA10, KCNA1, KCNB1, KCNQ2, KCNH7, KCNB2, KCND2, KCNC1
